Paper: PMC11767768
Source: Rummagene, which extracts columns of genes from supplementary tables. Genes are given as human symbols even where the study used another organism, and not in the table's order.

Column: micromachines-16-00073.nxml-Table_2-Function; micromachines-16-00073.nxml-Table_3-Function
Genes (6): ATP5PF, F2, F3, F5, F7, F8
